Source: Rummagene, which extracts columns of genes from supplementary tables. Genes are given as human symbols even where the study used another organism, and not in the table's order.

Genes (10): BGN COL1A1 COL3A1 COL5A2 COL6A3 DCN GAPDH HAS2 HSPG2 VCAN
Column: jcmm0016-0483.nxml--Unnamed_0
Caption: expressed the mRNA for all the collagen types tested, including collagens V and VI (**Table 2**)  Relative expression of mRNAs encoding the chains of various collagen types, the core proteins of major PGs and hyaluronan synthase 2 in lung fibroblasts and fibrocytes by real-time RT-PCRCOL1A1COL3A1COL5A2COL6A3BGNdcnHSPG2VCANHAS2

Genes (8): BGN COL1A1 COL3A1 COL5A2 COL6A3 HAS2 HSPG2 VCAN
Column: jcmm0016-0483.nxml--Gene_symbol

Paper: PMC3822925
